Gene lists read by software from the paper's tables and supplementary files (Rummagene). Names were converted to human gene symbols, whatever the organism studied; row order is not kept.

Genes (129): ADAP2 ADGRG7 APBB3 AQP9 ARAP2 ASGR2 BCL3 BEST1 BRK1 C12orf75 C1QB C1QC C1orf21 CCDC97 CCL4 CD151 CD226 CEP78 CFP CLC CNOT6L COX7B CPA3 CPNE2 CR1 CSF3R CTSD CYP1B1 CYP27A1 DDX41 DOK3 DTHD1 DYSF EDA2R EGR1 EGR2 ELOVL7 ENPP4 EPB41L4A F2R FAM169A FAM20A FAM20C FANCL FCGR1A FGFBP2 FLOT2 GK5 GPSM3 GSK3A GSTM1 GZMK HBEGF HP HRH2 HRH4 IL18R1 IL18RAP IL1RN JAKMIP2 JAM3 KCTD12 KLRC1 KLRC2 KLRC3 KLRC4 KLRD1 KLRF1 KLRG1 KPNA5 KSR1 LGALS9 LGALS9B LILRB4 LLPH MAP3K6 MLF2 MMRN1 MS4A2 MS4A3 MYBL1 MYO6 NCKAP1 NFE2 PADI2 PDE5A PDGFD PLSCR3 PPARG PPBP PRMT2IP PROS1 PRSS23 RAB1B RAB35 RABGGTB RASGRP4 RFLNB RNASE1 RNASE2 ROGDI RPL13A RPL7A SAMD3 SASH1 SLF1 SLFN13 SOCS3 ST14 STAB1 SYNE1 SYTL2 TAF1D TARP TBC1D2 TCN1 TCN2 THBD TIGIT TM4SF19 TMEM150B TMEM176A TSPAN2 TTYH3 VSIG4 WAS WDR74 ZFP36 ZNF385A
Column: pone.0050054.s003.doc-0-Symbol
Caption: (212 annotated, including 14 pairs of duplicate genes, 85 were up- and 127 down-regulated, **Table S3**)  Annotated genes with expression at admission significantly different from control. (DOC)  Click here for additional data file

Paper: PMC3503717
